Gene lists read by software from the paper's tables and supplementary files (Rummagene). Names were converted to human gene symbols, whatever the organism studied; row order is not kept.

Genes (1669): NOD2, HDDC3, TMED7-TICAM2, NPC1, VIPR1, GDPD1, PYGM, APH1B, ARPC4-TTLL3, CLCN6, TLL2, LOC102724023, MAPRE3, PXMP2, ZNF23, FADS2, CPAMD8, IFT46, VWA5B2, HERPUD1, MCM6, GTF2IRD2B, SNRPD1, GNB1L, TFF2, TRAF6, HLTF, BCL10, TIMP3, STRC, PTGS1, GFY, COG6, NHLRC1, SNAP25, GINS2, KPTN, RIMS4, H1-10, THBS1, GALNTL6, TTLL12, SUSD2, TAC3, MIEF2, BOLA3, SLC3A1, RBM45, RP9, S100A2, DACT3, IGFBPL1, IFRD1, ESRP2, TMEM178A, AQP4, H2AZ1, PA2G4, PARM1, HMMR, RANBP10, ANKRD33B, FLVCR2, BMERB1, EMP3, GTF2IRD2, C19orf38, TPBG, RBM23, FAAH2, TAF1L, NCAPG, ZNF404, SPRED3, PPP1R10, SSH1, SMARCD3, ZSCAN32, CRLS1, RIPK4, AKR1C3, ZBTB16, RCOR2, IRX5, KLHDC7A, GCNT4, EFNA3, S1PR3, EPB41L1, MOXD1, ZNF608, COPS8, NEK5, SCUBE3, ARFRP1, NOVA2, TENT5A, CLDN1, MCF2L2, ZBTB18, EPHB3, GTF3A, C4orf33, CTXN1, YPEL1, EXOSC9, CALCRL, PSAPL1, SELENOT, TCP11L2, RTBDN, PUS7, GABRG1, SLC1A4, TRIM67, C12orf57, GOLGA3, ALKBH4, CCNA2, N4BP2, SPTBN4, GLIPR1L2, DBNDD1, CDRT4, ANKRD1, CDIN1, PRPF19, NOMO1, ERO1B, TMEM39A, FERMT1, GPC4, CDC42EP1, ATL1, FCGBP, PPIF, HMGA1, SLC7A8, ITPK1, DENND4B, EPC2, KCNK6, DYRK3, NT5M, EPOR, CDKN1A, PRPF40B, BST2, MPZL2, NCR3LG1, ZNF43, WIF1, FAM184A, NTNG2, DYRK1A, RNF39, FIBIN, FAM124A, KRT15, CCDC86, ZNF219, ABCA7, RIPOR3, UBE2L6, PTMA, PEDS1, INTS10, GASK1B, PTK7, CCDC69, MUC12, ZNF708, EBF4, MAN1C1, BEST3, IGSF1, MYBL2, SEMA3F, TNFRSF1B, NKD2, WIPI1, HTRA3, SURF2, PIGC, TLN2, TCOF1, NELL2, NOTCH3, TMEM151A, BTG1, SOWAHA, MAGED4B, SNAP91, THEMIS2, TCF24, SLC38A11, GDF7, ZNF704, APLN, GLIPR2, AVIL, PPA2, CNGA1, MUCL3, PRKCB, EOGT, PXYLP1, EML6, NOP14, TUBB1, LINGO1, AHSG, TMEM61, ZEB2, WWOX, PDZK1, SLC22A31, TGFB1, DLGAP1, POLA2, DOK6, FOXA3, RASA3, STAC2, RSPH10B2, TEX14, HOMER3, MCM2, ITGB1, DHX30, GPR4, IER5L, FLRT1, MAFA, TNNT1, TEX261, SLC26A4, TP53INP2, TRIM38, TMEFF2, FUT1, PTGER4, SLC16A11, KCNN3, RAPGEF1, ELOVL4, FANCA, CYP24A1, PSKH1, GRIK5, GOT2, KCTD17, MCTS2, TRIM46, MAP3K14, PNMA6A, TAF15, TBC1D10C, LRIF1, TIPIN, CSF2RA, GTF2E2, VSNL1, ACD, CNGB1, ITIH5, EXD1, KCNJ4, DNAJB9, EMILIN2, WWTR1, ZNF320, PLOD1, GPR37L1, BHLHE41, SLC8A2, NXF2, FKBP10, FAM133A, RSKR, SKIDA1, PLPP5, NIBAN1, SDS, EMB, HSD3B7, RETREG1, LYPD3, MUC13, RBMS1, GCKR, SGSM1, SHISA7, PCDH12, NBDY, MAGEC2, IL6ST, FAM20A, AQP7, LRP2, KLHL41, KIF26A, THOC5, SLC60A1, CXCL1, PTPRB, ATP8B3, GCOM1, CCDC85B, ORC1, KAT2B, CLDN11, SH3BP2, TTLL6, SCAND1, MNT, LGALS1, ORAI2, NPFFR2, PDZD4, CRLF2, TP53INP1, C1orf35, ZNF777, PSMB9, SSX1, GARIN1A, GEM, CKMT1A, CCNF, CRABP2, BZW1, LOX, ZNF185, DLX4, DOCK3, CEP112, RPP40, GJB2, RERE, ADHFE1, UPK1B, DMTN, JRK, ARRDC4, AJUBA, RASSF2, VASH1, SMIM10L2B, STK39, SSX4, LATS2, PPP1R3F, ACVR1C, BDH2, SH3YL1, CYP4F2, TIGD3, WDR81, NLRP1, THNSL1, ZNF319, IGF1R, DGKZ, FDXACB1, SYTL5, LOC102723996, CPED1, PRAF2, DACT2, LRATD2, ADM5, PABPC1L, CNTFR, PRLR, SUSD1, OVGP1, KPNA7, HMGCS2, S100A14, CADM1, FMC1, CBX2, PRSS12, MMP24, XDH, AZGP1, TFEB, CARMIL3, SRD5A3, NCBP2AS2, SH2D1B, TRIM55, CUL7, MKRN3, CAMK2N2, PHOSPHO1, C1QL4, MRPS11, MBL2, DNAH17, SLC7A11, KIAA0232, KCNT2, INF2, NID2, SMIM10L2A, TAP2, XKRX, CTCF, SLC7A10, JCAD, CAPN15, SHROOM2, TFPI2, TBC1D9, FZD8, HMGN5, NRSN2, CDH15, PRRX2, BDKRB1, VNN1, PAIP1, PAX9, PLCD1, CENPS-CORT, GJC3, LRRCC1, GABPB2, MAGIX, GPR137B, TSPAN14, BMP2, PIGZ, ZNF101, APOA1, RMDN2, MINDY1, SSX2, TRIM58, LGI4, ELFN2, CALB1, MISO1, NSMCE4A, NALF2, NIPSNAP2, LRRC31, MRC2, RGS14, ATAD3B, C1QBP, DNMT3B, DNAH1, TMEM178B, EXOSC6, MYEF2, CBARP, TMEM170B, VCAN, RSPH10B, CACNA1G, MYO1G, GPR50, CPM, PRR29, P4HA2, ZDHHC2, PDXK, BMP7, SRD5A1, C1QL1, ABHD11, IQGAP2, TSPAN1, ZNF843, ITGB3, ADAMTS3, PLAG1, STAT4, KCNJ11, FAM111B, JUNB, NXF2B, SEMA3D, CLUL1, CA12, CHPF2, SNN, ZNF813, IL18R1, BTNL8, SMOC1, MID2, HNRNPA1, TEDC2, EXOG, STAG1, ZNF227, SRRM3, CREBRF, AFP, B3GALT4, POP1, KLF12, SLC2A2, PDIA5, SLC17A7, YIPF2, TDRD3, FYN, CCNE1, ADORA2A, ZNF729, MALT1, MCM10, FCHO1, MINAR1, TMEM86A, DKK3, METTL25, SORD, CECR2, MXRA8, CSF1, APRT, TRIM7, PANK1, SAPCD2, APOL2, SULT1A2, TNS4, IGF2, TSPAN7, EPDR1, ZNF70, BEND6, NFKBIZ, UGT1A4, TESMIN, FKBP14, PAAF1, CYP27B1, NAV1, AREG, SLC25A21, PLK2, EEF1AKMT1, KASH5, ENPP5, CENPM, CACNA1B, IRF6, OAS1, PITX3, CD34, IL11, POLR3K, DDC, CNBD2, HRAS, CCND2, MYO18B, COL1A1, AGPAT2, HES2, MYBL1, POLA1, SNAPC1, KARS1, TUBD1, PLK1, DGCR6, SMAD7, SERPINA3, SEC14L5, FAM246C, SULT1A1, OLFML2B, POLR2M, CAPS2, GPATCH4, PASD1, TLE4, HSPA1L, KNDC1, PEDS1-UBE2V1, HPGD, TENT5C, SYNE3, ATP1B2, KCNH6, TMOD2, MTIF2, REM2, NUDT17, NOB1, PHYHIPL, TFRC, CENPB, ARG2, PAQR4, HEG1, INAFM1, SCN1B, APCS, SULT1B1, PRDM13, ZNF841, RUFY2, UPK3BL1, CEACAM6, FBLN7, CDK14, FADS1, F10, ARHGAP23, SRARP, FXN, LGSN, OSBPL5, DCUN1D3, SLC38A4, L1CAM, SLC2A12, PAQR5, RSPH1, SSR2, PI3, PIK3IP1, FBXO2, SLIT1, AGAP2, P2RX4, IPO4, MN1, BBS1, IDH2, SRPX, ABCG1, FAM174B, EFEMP2, CCDC24, CPB2, ATP6V1E2, CRLF1, MRPL23, TNFRSF9, FZD4, FERRY3, KLB, H2BC15, SLC25A22, CPN1, CCNG2, FSIP2, TMPO, SLC2A4, SLC27A2, RHOU, LARS2, TPST1, MED12L, FAM13A, USP42, WTIP, GAS7, WSB1, METTL5, LDHB, IGFBP2, LPIN1, CA11, CDCA7, C17orf113, SLC39A10, SYTL1, MZT2A, PIK3C2G, STX1B, NGFR, NR2C1, DOK7, SPMIP8, GLYCTK, DDIAS, SYT12, HPCAL4, SCARA5, FOXE1, BCAM, DNLZ, VEPH1, TERT, EIF2AK3, ALB, IL1R1, ZNF512B, NPAS1, CYGB, ZFYVE9, INA, CCDC138, USH1G, APOD, PIK3CG, RGS16, EXOC3L1, NDEL1, AARS2, PLB1, TMPRSS3, KLF15, HSPB8, EGFL8, CALB2, NCALD, PARP8, RDH13, TAMM41, MROH7, LOXL2, DEGS2, SPEF2, GC, PRRC1, LIN9, NOS3, CTHRC1, ADRA2C, PCM1, CEBPA, SLC19A3, SSBP2, DTWD2, GLI1, EGFL7, KIF3C, MAFK, DRC4, LBP, FGFR1, TNFSF14, TFF1, SCN4B, LYSMD3, DRC5, KRT20, MYO18A, SAAL1, PINX1, SMIM31, TMEM266, PRR36, SH2D3C, CEMIP, SIX5, PGF, FXYD5, ADH4, NFATC2, CRISPLD2, MGAT3, GDPD5, DHX34, ENDOG, GNG12, ACBD7, FGD6, RNF217, LIFR, ABCA8, FAM47E, MMP15, ANO1, DZIP1, LIPH, MCM4, NOX4, ZNF560, HBQ1, AMOTL2, HOXB9, VPS36, INPP5J, RASSF6, CD55, PPM1N, CES3, ARFGEF3, IFIH1, PTGS2, SGMS2, ALG5, PROM1, SLC19A1, MLKL, COL6A2, TCN2, CYP26B1, FBXL12, PINLYP, JAZF1, POLD1, PLSCR1, TCF7L1, NFAM1, YIPF5, NAT8, MRM1, ATP6V1G2, NFKB2, LOC124900467, PPM1J, CLEC17A, CCDC149, EFNB3, CRYM, CAPN8, SELENOP, ENPP3, ARMCX1, NPL, ARMH4, ITGA1, SLC35D3, SPSB2, H2AC25, NDUFAF4, NALF1, TMED6, NTAQ1, ADGRA2, SLC25A45, CSRP2, ADSL, BRD3OS, SRCIN1, RASL11A, MAGEA9, DLG4, ENDOU, CAV1, FOSL2, TMEM74B, APOA2, SLC22A15, BTN2A2, MYO10, RMI1, GCNT3, TEX101, PLTP, COL3A1, MICALL2, C2orf42, TMEM139, ULBP1, CDON, COL26A1, PLEKHF1, PROCR, GBP5, KCNH2, RIN1, TESK2, RSAD1, GEMIN5, TFF3, ACSL6, SLC8A1, HABP4, CHLSN, KREMEN2, PRKAR1B, HIVEP1, PIAS3, RDH8, SHPK, CC2D2A, COMTD1, INHBE, ORAI3, ADH1C, SGIP1, BMP4, CCDC40, NDOR1, ZNF177, MTMR6, SOCS2, LANCL1, PABIR1, GUCY1A2, GPR160, CENPT, SMIM32, SLC25A18, ALPK2, TIFA, SACK1G, B4GALNT1, CACNA2D2, SLC25A5, PDLIM2, TTC5, H2BC8, R3HDM1, GPSM3, NTSR1, GGACT, SLCO4C1, RAB4B, SYNGR3, RORC, FBXO4, ZFP14, HPN, KLHL24, MAPK14, DEF8, UGT2B28, KLHL31, PKN3, GPX2, NLRP5, NNAT, MYO1D, MDGA1, MMP11, SPDL1, UGT2B11, TMEM158, LRRK2, ZFAND4, ZFP69B, AMPD3, COL4A4, SOX8, SEPTIN4, P3H2, KANK3, MACROH2A2, PIM1, BOP1, SKP1, HIVEP3, PUS3, MLLT11, CASTOR1, REEP1, UFM1, ARL4A, TMEM184B, ITGA5, FN1, TNFSF10, CHCHD4, OTX1, DEUP1, SF3B3, SPAG4, KDELR3, NFKBID, DNAJB4, INSL4, AP5B1, ROR1, GSN, LONRF2, CLMB, GPR155, MARS2, ADCY7, SPTSSB, ETFDH, FIGNL2, EFHD1, KCNG1, CYP4F11, GVQW3, TUBGCP4, MAP1A, NAB2, UPK1A, TMC6, PKDCC, SUGCT, ISM1, RPS6KA5, DHRS2, FAM13C, WNK3, ZNF208, PDE7A, DRC10, MAGEA8, C11orf86, ADGRF4, MELTF, UPP1, ZG16B, SAMD1, RAG1, ZNF467, PADI2, SHE, PARD6B, KRT81, NLGN3, TM2D3, B4GALNT3, LANCL3, FRY, MOCS1, TIPARP, CASP10, XAGE2, ITIH1, ANKAR, STOML1, TENM1, HMOX1, CDC42EP3, ISM2, ARFGAP3, MEF2A, SPATA20, DKK1, ZNF432, FAM133B, ROPN1L, LOC730098, GRB7, EN2, SGK1, NR4A3, F13B, ZNF331, LGALS3BP, MCM5, TIMP1, PRKCH, HLA-DMB, CUEDC1, PELI1, MASP1, FSTL1, SLC29A4, CLU, MMP25, HTR1D, SLC6A9, POF1B, CDKN2B, ALDOC, BRSK1, CIZ1, H2AX, LGALS8, ZSWIM6, XTBD1, BDKRB2, ANGPTL8, MBOAT4, SYCE3, LRRC23, THBS4, KCNU1, ZFPM1, HEYL, ERI2, DNAH7, LIPG, REEP2, BIVM, WNT9A, SERPINE1, ATPSCKMT, SFMBT2, DTX3, MAPK13, TNXB, WNT7B, ACVRL1, SCIN, CDKN1C, MYDGF, GPX8, VASN, NOC4L, TVP23C-CDRT4, ANXA1, RPL36, GNAO1, PACSIN1, HIC1, ZNF334, TMEM63C, TBX15, VNN2, PPP1R16B, NRCAM, TMC7, EHMT2, ZNF570, CGA, SRGN, TEX19, CYP1B1, EXO1, MAGEH1, RAPGEF3, TUBB8, ZNF417, KRT8, PSRC1, WDR54, SRXN1, ZNF548, ARSA, MAGED2, BCL11B, TSPAN13, DOCK8, TMEM108, TBX10, ODAD1, DNM3, IFIT1, TPD52L1, ADGRF3, ZNF441, CAMSAP3, PTPRH, PIP5KL1, VAV1, GPR3, TMEM82, HLA-DMA, P4HA1, PAGE2, MTHFR, LGI3, HPSE, DLX2, MX2, AGMAT, CLDN16, INSIG1, GFPT2, DHX9, KIRREL1, PPP2R1B, EMILIN1, NLE1, KRT86, NR1D2, ZFP1, ALPK1, OLFML3, MFSD2A, IL1RAP, SYNPO, NOP56, NEURL1B, CYB5A, SOCS3, NLRX1, TMEM156, THEM6, HCFC1R1, PLPPR3, CEP135, GPRC5B, DSTYK, AFAP1L1, MMP17, IFTAP, FAM117A, FAM114A1, RNPEPL1, GPR27, TGM3, MTHFD1, SLC52A3, CABYR, HES7, DNA2, BEAN1, GFPT1, TTC9, RPUSD1, SLC37A1, KLF6, KCNH3, UGT2B4, GPR162, APBB1, RNF144A, SLC9A7, MGAT4C, GJA3, REX1BD, CKAP4, ZNF695, RRM1, LHFPL4, MAGED4, AZU1, ARHGEF17, ASCL2, SLC4A8, MRPS2, HAP1, SP110, DNAH2, ASNS, EFNA4, OTUD7A, KIF5C, LHFPL6, POU2AF3, NTS, SERPING1, TRRAP, COMP, EEF1A2, SMIM8, PITPNM3, ZNF616, ECM1, CFAP68, PRIM1, LHX2, ERFE, SERPINA6, TNFSF4, DNM1, NDRG3, SPATA6L, ALG9, CNTNAP1, NBEAL2, QDPR, KLK2, PPARGC1B, SLC27A3, EIF2S3B, ARHGAP30, IRS4, CDT1, ATAD3C, GLIS3, ST3GAL1, ZEB1, BACC1, TINCR, TRIM29, TBC1D10A, GPC1, OLFML1, RINT1, PLAT, CHRDL1, TAF1C, RUSC1, ZNF582, PIERCE1, CBLN3, IDUA, OIT3, IL1R2, MAP7, ITGB1BP1, CDH23, NPTX2, NPR2, FLT4, CENPS, SNAI3, MAP1B, DPYSL5, SPARC, KIAA1549L, FBXO25, SLC39A13, VGF, AADAT, TNS2, DMRTA1, PSMB10, KDM7A, SSX4B, CHAC1, JAG1, PLEKHD1, CDC45, MAP7D2, COL8A2, SLC39A8, TRPS1, C2CD4A, RAB6B, SEMA6B, NFATC4, SLC39A5, INPP5E, PALB2, PLIN4, CHAC2, ZFHX2, RNF112, CTDSPL2, CTSS, RBM20, SERPINA5, ISYNA1, PIK3R3, NPC1L1, FSCN1, RASA4, MEIS3, MMP19, SYDE2, DNAAF4, SHISA4, NOP16, TFAP4, MEST, CCDC78, KCTD2, TUBA1B, TRIM39, EYA4, MRI1, INKA2, DNAH5, RCC1, DGAT1, AQP3, GNG7, SP9, ELFN1, PRODH, MYEOV, SERPINA4, GGT7, NHLRC3, TMIE, YBEY, TLDC2, TGFB2, PDGFRL, HINT3, FOLR1, AMOTL1, PDX1, ARHGEF16, C1orf115, PIANP, CHST11, PSD4, R3HCC1, HADH, ERVMER34-1, SELENOM, LRRC8C, YPEL2, RBM43, ALDH8A1, PECAM1, CAPN5, PDE4DIP, TMCC2, UTP4, SLC43A3, SBDS, GRK3, CCNE2, EDEM1, DDX11, ZNF469, PLA2G4C, AAK1, ZNF512, TONSL, TRIM36, CPT1C, EIF4E3, CCSER1, POLR1E, CD38, STARD10, MSMO1, AKNA, GOLGA7B, DIRAS1, ZC3H18, QSOX1, THSD4, TYMS, USPL1, MYCBP2, SNCA, SLC12A3, ENAM, C5AR1, SLC5A5, PAX8, FXYD3, MYB, MUC5AC, GSDME, ZNF644, ZNF532, MAP3K15, FNIP1, SLC1A2, PLXDC1, FBXO43, CLUH, TMT1B, SCHIP1, NDRG4, ADGRB2, NIPAL2, ZNF746, STUM, RUNDC3A, GPR153, PTGR3, ATP2A3, EBI3, EGR1, SNED1, DNPH1, SYT13, APLP1, DDX28, PDSS1, ARAP3, EGR3, AAAS, FRMD6, DNAAF8, DNAJB13, C14orf132, SCEL, SNRNP25, UCP2, RCN3, BRINP2, DENND3, NSMF, CNKSR2, GPRASP3, ICAM1, MAML2, COL5A2, CACNA2D4, CA2, MUC6, TMEM229B, DMKN, YDJC, ADCY10, GFI1, LY6G5B, JDP2, TRABD2A, FARP2, NMNAT2, FAM187A, UGT2B10, UTP20, ATP2B4, TNFSF13, UNC5B, C1QTNF6, MPHOSPH6, ATG2B, PKMYT1, TIMCC, ZBTB39, CFB, GRK2, SPR, TTC39A, PCNX2, ZNF713, EXT2, CA9, ACTR3B, CSTA, TMEM253, HSF2BP, GADD45B, EIF5A2, ZNF281, KCNMB4, PTP4A3, CALU, VTI1A, LIMCH1, TOMM40L, SEC24D, CFAP184, PIP5K1A, SPTY2D1, TMEM263, LIN28A, EIF5, SERPINA11, TRIM69, MATN3, RCN1, FLOT2, SRPX2, GLT8D2, CCDC7, ZG16, MYO16, LTBP1, POC1B-GALNT4, SLC9A2, ZNF229, OLFML2A, ADAP1, GEMIN6, NUCB2, POLR1G, TMEM92, ICA1L, CHDH, HMGCS1, GMNC, C2CD4C, PIGO, TMED3, GREB1L, ARL8A, FAM43B, UNC119, SCAND3, PLEKHG4, OASL, ABCG4, KRT4, RRP9, SLC44A2, MYZAP, COL12A1, RET, CPEB3, WDR70, TMEM216, OBSCN, PLPPR1, IL17REL, PAX2, GPR161, HMGCR, JMJD4, SDK2, ABCA1, ANOS1, COBLL1, PPP4R4, SCUBE1, RSPH9, TELO2, SEMA4B, ZNF555, PRG4, ARHGAP8, ZFP28, CCDC136, IFNAR2-IL10RB, BAZ1A, CRELD1, SARAF, KIF1A, TMEM234, ELL3, ISG15, C1orf226, ZFP36, KIAA0319, SSX2B, KANSL1L, OXTR, EGFLAM, MMP16, ADAMTSL4, IL21R, ABTB2, EXOSC2, ITGA2B, COX6B2, GPATCH2L, DCST2, TMEM59L, E2F7, LCA5, ZNF202, PDE4A, KLHL5, FAM167A, HCN4, EXOSC4, ADM2, PDE6A, IL17RB, SLC2A13, RAD51D, JAKMIP3, TBPL1, MYOM1, DNAJB7, FOXF2, MIPEP, SATB1, CORIN, ARSG, FAM131C, ADCY1, SLC4A5, MFAP4, POLI, PLA2G12B, GATA5, RRM2, FXYD1, SFRP1, PRMT6, IL2RG, ZGPAT, AFTPH, RASGRP3, ZNF699, TRERF1, ZNF674, PTGES, CYBRD1, SLC22A17, C1QTNF2, SLC16A2, NUAK1, BCS1L, PKP2, HNF1B, TEF, SYN3, SLC35B2, AKR1B1, APOLD1, SLC6A4, DHODH, FAM171A2, PCK1, HEATR4, PPP2R2B, CKMT1B, ARHGAP4, ZNF442, SLC27A4, TM4SF1
Column: 13578_2026_1639_MOESM2_ESM.xlsx-PLC5-KO_vs_Control-Unnamed_9

Genes (2048): TAGLN3, SLC48A1, SDCBP2, CRB2, VWA1, PNMA3, DOCK9, VWCE, LRCH4, BPHL, SHD, C19orf33, ZNF568, IDO2, PCGF5, HSD11B2, SYT15, ZNF585B, KLHL41, OVGP1, H2AC6, MYRF, CDH4, LRRC7, BICDL1, SHH, LPGAT1, COL26A1, LAD1, BMP8B, PIGZ, C1orf115, RHOD, GK, P3H4, CEACAM6, GPD1, CACNA2D1, SAMD1, ST14, ELAPOR1, SARDH, GALNT10, TMEM61, FNDC4, ANGPTL3, MFSD2B, CLHC1, RRAGD, PCDHB4, ABCC3, CCDC7, EPN2, CFHR1, SLC15A2, KLF5, PRDM6, NPTX2, SYT15B, B3GNT7, MYOZ2, ADAMTS12, FXYD3, LRMDA, SPINK4, FAM120C, BEST4, MXRA7, RAB6B, CIZ1, ARAP3, RFLNB, CNR1, GHRL, DAPK1, CAV1, IMPG2, SLC30A10, NEK11, CLUL1, JAKMIP3, MGAM2, FZD8, ZNF671, POU6F1, WIF1, PFKL, GATM, ELAC1, LOC102724334, OR2H1, SOWAHB, SPART, SYCE3, FAXDC2, OAS3, NRG1, UBL7, CYP26B1, UNC13D, GPC4, RCN1, UGT1A1, CMPK2, CFAP251, SLC25A22, NLRP7, CDH1, CENPV, STC1, EMP2, RGPD5, TDO2, ADCY10, NTN4, VLDLR, PLCB3, IL17RC, PLEKHA4, KANTR, IGFBP1, DUOX2, BEND6, MBL2, FBLIM1, CD274, LCN2, GOT2, AKR1C4, TMEM240, EFNB3, TAMM41, TNNT2, STARD10, PTGDR2, DENND2D, CTXND1, TIAM1, TRIM14, ADAMTS9, HINT3, COL27A1, PCDHA6, WNT11, AARSD1, UGT1A6, MYLK4, COL14A1, AGMO, XCR1, SYT2, GPD1L, HABP2, DLK1, FRA10AC1, CPNE2, NIN, HMGCS2, LSMEM1, POLR3G, GLB1L2, MUSTN1, HSD17B4, H2AC8, TINAGL1, SLC6A20, PTPRE, SLC16A12, ADGRE5, TRIB2, TEAD2, HCN4, B4GALNT1, CCDC88B, ST6GAL1, HMX3, NPTXR, TLN2, ALOX15, CCR1, SOSTDC1, LAYN, LRRC3, SLAMF1, FRMD3, RALYL, ANGPTL2, IGFBPL1, NPIPA8, GNPTAB, PCDHGA3, ZG16, VNN2, NCBP2, WDR70, ALDH1L1, CDS1, TRIM54, SPIRE2, HRG, ENOX1, PROKR1, ZNF746, BIVM-ERCC5, GHR, HEY2, NECAP1, ACBD4, BMP6, FAM241A, AOC2, MYORG, RNF144B, ACMSD, CYP2D6, ANO4, KRT17, DISP2, EPDR1, PDE6G, BLZF1, HES4, ZBTB39, MEP1A, SCEL, PTN, CXCL6, PRR7, P2RY1, CTTNBP2, CYFIP2, CFAP221, SSPN, EFNA3, PLAAT2, NLRX1, NDUFB5, MTMR6, GABRA4, S100A9, RIMS3, NEURL1B, GLRB, ASGR2, DEMA1, LOXL3, PRUNE2, HTR1B, COL24A1, SPINK13, GDPD1, JDP2, HEPH, KLHDC7A, NME4, XPA, BATF3, C8A, STX11, C3orf62, KCTD12, PIGF, MYO18A, ME3, UBC, ICAM2, PCDH7, EXD1, LDHD, IL2RG, ULBP1, PRSS3, ALX1, SALL1, CIART, SNAP91, CORO7, SCUBE3, TFEC, EGFLAM, ACTN3, IPCEF1, CCDC88A, ATP6V1B1, DCLK2, HNRNPU, ZBTB42, DTWD2, SLC25A4, SYT16, C1RL, DEF8, CDC42EP5, NEDD9, PLEKHG7, CDCP1, TSPAN13, ADH6, PIK3AP1, SWAP70, TM6SF2, GPR176, SEMA4G, C9, ADRB2, EVPL, HGD, DCLK3, BEND4, SULT1E1, SNAPC1, AKR1C2, TTC9, MEDAG, SELENOM, ASPNAT, ZNF488, PCDHGA2, EPS8L3, ITIH2, NGEF, GADD45B, JAKMIP2, PRR15, FBLN2, MEOX2, ZNF777, NEK5, SUGCT, ACER2, ZNF559, PIGA, NPR2, UGCG, PLAU, PTPN14, OPRD1, ADAP1, IL17D, BIVM, MGAM, ANXA8L1, F2RL1, RFX6, PHACTR2, GSDMD, CSF3R, ANXA4, PNMA6A, SLAMF7, TAMALIN, MXI1, VEPH1, ESPN, ARV1, FCGBP, SIAE, CPEB3, RALGDS, PAGE1, UNC5B, TLR2, PHLDA3, CBR3, DNAJC25-GNG10, MROH2A, PAIP1, TMEM169, LAMB1, TRIM13, STAG1, ZNF90, OLFML3, C2CD4B, ADTRP, PRSS35, JPH2, RAET1G, TMEM106B, PRDM1, GUCY2C, ACD, SHF, WTIP, AKR1C1, STK33, CP, ACTG2, AGR2, EPHX1, KLRG1, SLC24A2, NPPB, CCDC85A, RNF144A, NRIP3, PURG, TFF2, NAAA, ENO2, STAT5A, OR2AT4, ENPP7, XTBD1, RAD51D, LRRN4, SMARCC2, KRT7, OR2F1, CCL20, FADS2, EXPH5, PYROXD1, SH3BP1, SAPCD2, GABBR1, PNPLA3, LYST, GAD1, TGFBR3L, C1QL1, ARMCX1, ERV3-1, SLFN5, KLRC4, NUTM2E, SERPINA1, APOC3, SLC5A8, LRRC31, INTS6L, PEX5L, RBP7, METRNL, GMNC, VGLL2, ABRACL, RORA, GMPR, UCP2, GTF2A2, TGFB2, SLC68A1, SP9, CYGB, ANKRD33, FBXO31, CPSF4L, MARK1, PDGFB, BMP2, GAL, OSR2, SI, SCN7A, SLC7A11, COMMD1, RNF145, SPON1, IL4R, GCNT4, BCAS4, CYB561, PMFBP1, SSH3, PCLO, FOXJ1, UGT2B15, CXCL12, TNFRSF10D, SPATA20, VEGFD, PLA1A, ENPP2, ABCC2, GCOM1, PRR15L, DNAAF2, CACFD1, ITGA1, MTR, GJB2, BRINP3, TMEM82, EPHA1, APOL2, DLGAP3, SLC44A1, ABHD5, PTPRS, FSCN1, ARSK, TGIF2, NALF2, RCAN2, LOX, PCDHB12, NPAS2, GRAMD2A, FAM50B, TENM2, SNAP25, ADGRG7, NR4A1, CRIM1, MATCAP2, C17orf113, CALML4, RASD1, SCN3A, CDKN1C, PLCD3, CADM1, ARHGAP24, TSPO2, PTGES3L-AARSD1, CYP2B6, AMHR2, EOGT, TMOD2, TF, NPM2, DUSP5, DNER, BEX1, CMIP, OVCA2, GDNF, OTUD1, GRIN2A, DHRS2, PRKAR2B, SIM1, WWC2, HP, MAN1A1, STIMATE-MUSTN1, PIGV, RALGAPA2, NES, ICA1, CPNE4, GBP3, MPP3, TM4SF5, GNAZ, AHSG, EDIL3, PLEKHB1, ALG5, C7, PTK7, BMX, SEMA4F, APBA2, SPTLC3, CCDC80, FAM171A2, MYH1, RAG1, NR3C1, NABP1, TPX2, CELSR1, ATP6V1G2, COL4A6, MPZL2, PDGFRL, EIF5A2, SELENBP1, IL17RB, MAPKBP1, IER3, CBS, LPCAT4, SYNE1, MRS2, PKHD1, SORCS2, RNF152, DYNLT5, ONECUT2, CACNG4, MTTP, ZEB2, ELOVL4, COL4A4, SPAG8, S100A13, ACTA1, TMEFF2, LEFTY1, PPA2, PTPRQ, MAP3K15, AKR1C3, CLDN16, DUSP15, RGPD6, KLHDC7B, PLPPR1, TMEM108, EHF, NGF, IL22RA1, APOA4, SAA4, ANK1, NEU1, SLC6A8, SHROOM1, ACADL, RRM2B, SHE, CXCL16, SMIM32, SLC9A7, TAL1, ECHDC2, TTC38, PCDH1, YBX3, ALDH1A1, ENTPD2, PDE3A, STC2, FAT4, RELL2, AMER1, SLC22A3, TMC7, CCDC87, GNAO1, FGFR1, EML6, FBXO4, FAM13C, ITGB4, NR4A3, GOLM1, ADGRF1, CLCN2, AGXT2, ITPR1, GAA, OXTR, ZNF212, TUBD1, HMCN1, VPS37D, FLNC, CPED1, TMEM86B, PXDC1, ARMCX2, RNLS, GDA, NKD2, PLCD1, ART4, AKR1B10, MSX1, ZNF584, SLC37A4, PLPPR4, TNFRSF10A, LGI2, EPHX2, H2BC4, KISS1R, PCDHB13, DNM3, AVPI1, SMAP2, CES1, SLC35B2, ERICH5, HSPA6, PTGIS, TXK, ABLIM3, ALKBH3, PSTPIP2, CPA2, CHI3L1, RHOU, MST1, RELL1, SLFN11, CDH24, OSBP2, FAM171B, KIF5C, IRAK3, GFPT2, GCNT1, GABARAPL1, CLCNKB, B4GALT6, AGAP2, CCND2, GADL1, AIFM3, HAPLN1, CDHR5, DPF3, ACTC1, TMBIM4, MISO1, LBP, H4C9, AGFG1, IFT46, LYRM9, AGMAT, C1QTNF9B, PCDHGB3, EBLN2, COL12A1, SLC39A4, PKP2, RTN4RL1, TMEM130, GSTA1, NAT8, UBE2D1, OIT3, NR1H4, VSIG1, ACOT12, F12, ZG16B, SLC6A15, SLC34A2, VGF, CDC37L1, SYT7, ETV1, NR5A1, BMP4, DUSP13B, ZDHHC3, ZNF217, SYNPO2, ACCS, CACNA1D, ARHGDIB, LYZ, NOS1AP, METTL5, CC2D2B, STBD1, PAK1, PCDHA13, MASP1, ARL14, LRRC15, LDAF1, LDLRAD4, PLEKHG1, PCDH9, DPYD, RGL3, APOL6, STAT4, TMX3, CFI, ETV4, HOXD1, HACD1, PHOSPHO1, ACKR3, DDR1, CEBPA, MMP11, F5, COL1A1, HAL, ISM1, PCDHGA7, PHYH, NXPH2, PRODH, ZBTB16, TOM1L2, SH2B2, SLC27A5, PCDHB3, PKN3, ALPI, COCH, CAPN9, ELMO1, SLC17A5, DBNDD2, RETREG1, FBXL16, EMID1, RECK, CLUH, ACTR3C, NPC2, PRPS2, NYAP2, IGFBP2, MCF2L2, IMMP2L, RIMKLA, ISG20, OSBPL7, OLR1, COL11A1, TPM1, RASA4, GPRC5B, DMKN, RND3, PCDHGA10, PRPF40B, WDR89, CDC42EP3, RTKN, COL9A2, COLEC12, NQO1, SLC22A7, CEACAM5, POPDC1, GAS2L1, ARNT2, HOXD9, CDH17, FTCDNL1, SMPD3, TNFSF10, PDE9A, SLC17A9, SMPDL3A, GPR17, BAAT, ST3GAL2, HOGA1, NEMP1, ELOVL6, BCL11A, ST6GALNAC3, PCDHA7, UBE2L6, CSDC2, TJP3, CNTF, CYP7B1, MYO1A, NABP2, LIPE, USP42, NDUFAF3, WIPI1, GSTA2, IFI27L2, MT1B, C1QTNF3, DRC4, TLCD4, NDUFC1, MB21D2, MUC12, ATP10D, LIPH, CAVIN1, CTR9, ASL, RFPL4B, VCF2, ATL1, SLC6A14, KLC3, FAM53B, LGALS1, MED12L, PRKD1, ABLIM2, IFIT1, GPR183, NPNT, TFR2, LSM11, B3GNT8, HOXA10-HOXA9, PCDHB9, PIP4P2, FTCD, POGLUT2, FAM162B, CDC20B, SLC25A45, IGF1R, PLCXD2, PAH, ZNF442, CSPG4, KLF2, PCBP4, F7, DNAJC6, CDH9, GCKR, TMEM51, ANKRD6, ZFP64, OSGEPL1, SALL4, CDX2, CCT6B, EDARADD, NID2, AAAS, TP53I11, PRICKLE1, KRT80, SMAGP, DMPK, GAREM1, CIDEC, DAB2, LRRC8E, LSAMP, ATP2B2, RNPEPL1, MAOA, PCDHGC3, CDKL2, EGR2, C8B, LDB3, RTN4R, ZNF532, CAMKK2, ZNF560, IQGAP2, BOLA3, RTN4RL2, BAIAP2L1, KCTD15, RBPMS, PCDHA10, NAGA, SMLR1, PGAP4, SLFNL1, CRIP2, CRISPLD2, NOX1, DLX2, CFB, GIPC2, EXOSC6, SLC27A2, ATP2A3, MTFR2, FBXO41, CEBPD, ATRNL1, TMEM220, LUZP2, MTARC1, MUC6, CTNND2, TMIE, NSMCE4A, SLCO4C1, TAGLN, PXK, SHFL, ANTXR1, CCN2, CPS1, FLT3LG, LYPLAL1, OTC, ATP6V1D, NEXN, HDDC3, CRYBG1, ZNF772, TMEM53, DEPTOR, TRPV2, GFOD1, GPR3, TFPI2, TLL2, KLHL5, SMIM31, OTOGL, MOCOS, PDGFRA, ANO5, SCML1, SLC7A7, AHRR, ERO1B, PTX3, C8orf88, CMBL, INA, ZBTB7C, LRRC56, ZC3H12C, PATJ, PHLDA2, MAP2, TPBGL, SMARCA2, PPP1R14A, RP9, BRINP2, DKK3, C1R, ABCB6, FAR1, MERTK, MAP3K21, CERCAM, AXIN2, SPARC, NOX4, ABCB7, F2, SLC24A3, CNBP, RBM24, IFITM10, NMB, CALCR, WNT5A, SYDE2, TMEM45B, BIN1, SOWAHA, NET1, THEMIS2, TTC39B, VWDE, SLCO1B3, ITPKA, BTC, REEP1, RRS1, CTNNBIP1, CFAP45, DSC2, LTBP2, PCDHB11, FZD1, CAPN8, MMP23B, ZNF550, S100A4, MINDY1, CSF1, FAM81A, ADD2, DDHD1, PIGH, ADAD1, FOXA3, TREML1, ALDOC, TRIM31, PCSK1N, AARS2, SLITRK3, AADAT, TRABD2B, DDAH1, ISM2, EOMES, KLHL14, NPFFR2, TMEM92, GBP5, C4B, PRAME, TNFSF15, OCRL, TMSB15A, PPARG, PCDHB5, GAREM2, LGALS8, RARB, TMEM8B, DAO, SOX9, GRK2, SMIM29, ELP1, HOXB9, PRICKLE4, SUSD2, C1orf226, SSTR5, CCNQ, RCOR2, PCDHB14, H1-2, SLC39A5, TANC2, LACC1, DNPH1, CHRNA5, CLTB, H4C14, MRO, LRRC32, GTF2IRD2, CFAP300, CER1, COL2A1, PI3, CA2, FGF19, NPAS1, TRIM46, IDS, USP18, RIBC2, RARRES1, NECAB1, GJB1, TJP2, DYRK4, PLA2G12B, PARP15, FUT2, TNS2, FGL1, CFHR5, GPC3, AKAP12, NT5E, SAMD3, CDH10, ULBP2, PLK3, FADS1, INKA2, TLR5, SH3TC2, SGCB, PIAS3, C5AR1, ISX, NUTM2B, PCDHA4, RAB31, TMEM63A, PKLR, FAM184A, B3GALT2, PPDPF, LIN28A, SOX13, TEX14, TMCC2, ADGRB2, HEXB, IRF8, FOXQ1, PCDHB8, TRPM6, LHPP, CBLL1, PMVK, DOCK11, F3, ENAH, CCNB3, CA14, EFNA2, OXCT2, CREB3L3, SEMA4C, ADH1C, SLC6A19, GNPDA2, POMT2, ARHGAP27, SPINK1, GREM1, DHX30, GRAMD1C, TCP11, ALB, ZNF264, SDC1, MAP1A, TRAF1, ADAMTS3, MCAM, C2, ZNF18, SEMA3D, IL1RAP, MRPS2, P3H2, ANPEP, MUC13, RINT1, C3, ITGB8, LRP11, GPT2, GP2, LCTL, TFF1, LYVE1, FAM169A, ANTXR2, TKTL2, FBXO2, MOB3A, TCEAL5, PCOLCE, NIPAL1, CXCL10, TRPC6, CAMKV, APLF, TMT1B, FZD4, C1orf21, CD8A, PRSS23, FJX1, PRRT1B, ABCD2, CALCRL, MTCL2, UPP1, BPIFB1, OLFML2A, TARBP1, PRB3, RBM11, FAM9A, MAGEA8, LRP5, PRICKLE2, SPIN4, L3MBTL3, TOX3, CD86, ANXA8, ANKRD36C, TUFT1, ABCA2, LOXL2, FBXO6, LRRC49, FBN2, CAT, TMEM176B, UGT8, BMAL1, CIDEB, TMEM45A, AKR1B15, YDJC, THRB, RNFT2, IRAK1BP1, CA5A, PHTF2, PCDHB10, MDFI, B4GALNT4, RGS19, RIN1, TMPRSS6, FBN3, PLEKHH2, ZNF853, PLEKHA2, ZNF398, PRMT2IP, INSIG1, GPAM, SLC13A5, LIFR, TCF7L1, GPX8, KRT15, NSMF, ATP1B2, TMEM117, PDE8B, CCNJL, PCDHB16, LRATD2, MGLL, DDN, ADAMTS5, ZNF582, SEC61A2, HPGD, AOX1, ZNF786, ACE2, ZCCHC2, HOXB3, KCNC4, DRAM1, CCDC102B, SCN9A, BFSP1, PPP1R13L, EGLN3, RASGRF1, CFAP95, B3GNT9, EFHD1, GLIPR1L2, PPM1N, NR1I2, LIF, POU2AF1, USH1C, TMEM216, MLIP, NCF2, ANKRD1, GPAT3, CD177, ABCB11, SLC4A3, TSPAN15, LOXL1, INPP5E, CHDH, SHOC1, ACSS2, LAMA4, RGS22, FSD2, BACC1, DOCK6, PTGES3L, ZNF57, OLFML1, BAMBI, ANKRD36, PCDHGA4, SLC37A2, MOB3B, NAV3, DLG2, ORM2, TPBG, CNBD2, CORO6, AQP7, ZNF415, HNF4G, SLC19A3, ZFHX3, CFAP68, GSTA4, WDPCP, CYP4F3, ENPP6, GASK1A, NXPH4, UCP1, MAPT, PLCL2, KLRC2, RBP1, HEPACAM2, TMEM158, CRYL1, DACT3, LOC102724560, STAP2, TTC22, SLC38A4, PLAGL1, CDC14A, COL5A3, ZNF337, NIBAN1, SLC6A11, THEM6, RHBG, DRC1, SCCPDH, GUCA2A, KLRG2, KRT23, RUSC1, GPRIN1, BLVRB, R3HCC1, SLC52A1, TLR7, MAGED1, BATF, PGBD5, TYSND1, YPEL4, FSTL1, SLC7A10, FOLR1, ACY1, C1S, STMN3, SLC26A5, SLC67A1, ADAMTS1, H4C15, FAM174B, TENM1, CRTAP, SCIN, DCDC1, CC2D2A, RNF43, ABHD15, EEIG2, SLC18B1, NYNRIN, CDC42BPG, NRP2, GREB1, SPP1, PRKAA2, ACSL4, PSAPL1, PLEKHG6, GNG11, MMP24, FABP1, FOXD2, SMIM3, P4HA3, CAPN2, ERBB4, DTD1, LRP1B, SNAI2, C2orf72, MAP9, RPS6KA5, KCNK5, STK32C, PCDHB15, ITIH1, PWWP2B, PABIR3, NEU4, CD55, PHETA1, SCGN, ITIH3, RASEF, HSD17B8, PTH1R, TTLL7, TDRD3, RUFY2, HSD17B2, DHRS11, PCK2, ROPN1L, PPM1J, LCA5, FER1L6, BBS12, EIF4E3, ATOH8, SCN4B, NMT2, ARHGEF16, PLXDC1, PEA15, IRS2, PCK1, DGCR6, GNE, MISP, PCDHA5, SHISA4, CDC42SE2, TSPAN12, CRABP2, TIGIT, APOL1, GNPDA1, DHODH, COL5A2, COL1A2, B3GLCT, NRK, STEAP1B, CCN3, LRRC2, P4HA1, TPD52L1, FAM47E-STBD1, SEC14L2, IRX3, NFKBIZ, HPN, ABCA5, IGFBP3, MAPK13, PAK5, SPATA13, DAB1, FILIP1, C4A, FBLN5, EPO, SERPINC1, SLC26A3, NANOS1, DBNDD1, DHRS13, APOA2, MYOM1, BBOX1, CNN1, ATP8B3, ESRP1, SLC16A10, QDPR, ITPK1, PCDHB2, FBLN7, CSPG5, CCRL2, COQ8A, DUOXA2, KIAA0319, RAPGEF4, IGSF10, ZFAND4, RNF7, CSRP2, CPN1, ARID5A, GTF2IRD2B, FIBIN, PRNP, INSYN1, APCDD1, MAMDC4, MAMDC2, PKHD1L1, BBS10, HRNR, HPRT1, EPB41L4A, KCNJ8, CADPS, ASGR1, P2RY2, ADA, ANKUB1, KCNH7, TRH, TRIM67, WWTR1, PLA2R1, DHRS7, CYBRD1, CACNA1G, PCDHGB1, OBSL1, TMEM200C, ROS1, REEP6, IL17RD, CROT, RPL17-C18orf32, FLRT2, LGALS3BP, SPHK1, GNB4, H2BC11, PGR, TMEM170B, MOXD1, PARVA, SERPINI1, ZNF84, TXNIP, TMEM88, PIK3R2, EEF1A2, SULT1B1, IGSF9, BHLHE41, HSD3B7, MZT2A, TIGD3, GLP2R, TMPRSS12, SLC7A8, FGA, SYN3, SLC41A1, IL7R, TSHZ2, SH3YL1, RNF227, FABP3, GIPR, PIERCE1, MROH6, GPX2, AADAC, PRAP1, GPATCH2L, BAIAP2L2, GPR35, CLDN7, PHC1, SEZ6L2, HFM1, DNAJC4, H2BC12, TMEM178B, ADCY7, PLA2G4C, AGPAT2, CMTM4, HBQ1, PLXNC1, GMDS, SOD3, PRRX1, H2BC12L, FITM1, PF4, MOGAT1, SLC25A12, PDE5A, CTCF, HBEGF, OAS1, TMEM74B, SYTL2, KLRC1, TFF3, ITGB1BP2, FKBP5, HECW2, IL31RA, DENND4B, CCND1, ANXA1, IL27RA, CYP2C9, SPEF2, INPP5F, CEP55, MIF4GD, GPLD1, BIRC2, FEZF1, BDNF, HADH, MYOF, SPTB, PARP6, POLM, SLIT2, PCDHA2, KCNAB2, MAK, EPHA5, PELI1, CYB5R2, ACY3, NDUFAF4, HECA, ZNF462, ATP1A2, SSUH2, HUNK, NOTCH1, PTPRN2, WNK4, SARM1, RASSF6, PLG, CCDC198, RALGAPA1, RNF208, STYK1, FXN, SLC51B, PEDS1-UBE2V1, HECTD2, SEMA3E, HPSE, TLE2, C2CD4A, ADAM19, SUCLG2, ICAM5, IFFO2, KL, RAB3C, HAP1, FGB, CD109, PKD2, NGFR, PHGR1, S100A14, FUOM, CBX2, PCDH20, AZIN2, HELZ2, CABYR, BDH2, PIK3IP1, TM2D3, ZDHHC14, ZNF185, LIPG, LRRC8C, TMEM200B, BCAN, SPSB2, ENPP3, KITLG, ERFE, POU2AF3, HTRA3, HOMER3, OSBPL10, MAT1A, CCDC160, NLE1, B4GALNT2, ORM1, APLN, SYT1, AGXT, ARHGEF19, TEX261, TMEM52B, CRLF1, EXOC6B, PCDHB6, RAET1L, CFH, HLA-E, FAM131C, LPAR2, DOC2B, MESP1, ASS1, HOXA9, FBXO32, ENTREP1, MGAT4C, LCN10, SYT12, IST1, GGT7, PRDM11, ZNF711, MDGA1, QPCT, ZCCHC12, PRSS12, PRKCH, CFHR2, CITED2, DNAH7, PNMA8A, EPSTI1, IFITM3, KIF21B, PRXL2A, PAQR5, STAC, HIVEP2, SOCS2, RAB36, FBXO16, HEG1, IGSF8, NEURL3, SAMD4A, LMCD1, PABIR1, WIPF3, GTPBP8, ITIH5, COBLL1, ACOX2, GLIPR2, MYEF2, DPY19L2, FMNL1, STN1, BRI3BP, ACVR1C, AFAP1L1, GP1BB, ZNF334, IFITM2, LYRM7, CEACAM7, ALS2CL, PLEKHG5, ITGB3, CABCOCO1, FMO5, MARVELD1, RGS9, CTSE, L3MBTL4, CBX7, DNM1, ARG1, DACT2, PTPRH, TSPOAP1, HEY1, METTL25, PARM1, SCRN2, SH3BP5, ACTBL2, HSD17B7, IGFBP6, STXBP6, TBX19, ZNF792, IGSF11, MTSS2, LIMS2, ZNF514, FOXN4, ASAH1, SLC2A6, DLG3, SRD5A3, DSG3, COL22A1, TONSL, TMEM179B, JAG2, CD44, RHPN1, MYO7A, GNG4, PIGO, CDHR2, S100A6, KRT4, TMT1A, CTSV, A1BG, NUDT8, FHDC1, NDFIP1, CLRN3, SLCO1B1, TAC3, CD68, GRM7, DYSF, SPATA6L, LYPD6B, SKP1, B3GNT2, PCYT1B, UGT3A1, IL11, ANKRD31, SPX, RAPGEF3, NUAK1, ANXA13, GNG10, MUC3A, MYLK3, ZDHHC1, PKP3, SLC1A1, MYH4, FAXC, MSRB1, F2R, SCAND3, PRKAG1, MATN3, SUCO, UAP1L1, MSH4, HLA-C, CCDC170, ABCG1, CPLX1, CA4, ACP3, PCDHA3, RGN, SLC17A4, PIK3C3, KLRC3, EFHC1, TNS1, COMTD1, FHOD1, CAVIN3, NFIL3, TM4SF4, STEAP4, RRAD, ABCA4, ECSCR, TAP2, B3GNT5, MAP4K2, BPGM, OPLAH, MAP3K5, SP8, IHH, OAF, CXCR4, TLE4, ZNF577, MYL7, RHOQ, RAB33B, MICALL2, PODXL, TREX1, TMEM164, CHGB, PITPNM2, CFAP263, TGM1, SIX4, SNCA, MYL3, MBOAT1, SYNPO2L, TGFB1, ZC3H10, NPDC1, SGO2, BNIP5, HLTF, MCOLN3, LTA4H, BEST3, IGFBP4, SETD7, TPM2, ADRA2C, GFRA1, GBP2, PDX1, SH3RF3, PRRX2, NR2C1, SMIM8, GPRIN3, EMX1, CTHRC1, DNAJB13, TSPAN2, ARHGEF17, SELENOF, PTPRM, GPR137C, FAH, BHMT, IRS4, SDCCAG8, CDH19, ASF1A, PZP, RADX, NONO, ZNF703, AJM1, OLFM2, ETFDH, MACROD1, TMEM185A, CTSL, ZNF883, PEX3, TFEB, CYP1B1, PIGR, SCYL2, ACE, REX1BD, NR0B2, CTIF, KCNMB4, TSPAN8, SLC1A3, ACADS, VARS2, MYH14, CHST11, CNTN5, RBP2, ASCL1, FDXACB1, FHL3, SMARCD3, SERPING1, ITIH4, LTBP1, BAHCC1, OSMR, SLC40A1, IRF6, REEP2, CCN1, FZD2, ANK2, PCP4L1, ZBTB12, SLC38A3, LBX2, DPYSL3, CYP26A1, GBA3, SLC2A2, NCALD, HERC5
Column: 13578_2026_1639_MOESM2_ESM.xlsx-Huh7-KO_vs_Control-Unnamed_9

Genes (98): TDRD3, RNF144A, FADS1, TGFB1, NKD2, NLRX1, PARP6, GPX2, PWWP2B, MYO18A, AGMAT, APOA1, TRIM14, PCK1, ZNF777, ZBTB39, AHSG, ZFPM1, SLCO4C1, CC2D2A, CLUH, TAMM41, EPDR1, CTCF, RHOU, MBL2, DACT2, ARHGEF16, GOT2, ACD, PIM1, ADRA2C, SARDH, PARP12, RUSC1, QDPR, TMT1B, GGT7, CEACAM6, NFKBIZ, OIT3, EXT2, HADH, MPZL2, FBXO4, ZFP64, ASGR1, ADCY7, F5, TMC7, SOWAHA, AAAS, EOGT, MYRF, CLDN1, CIZ1, HMGCS2, PRMT2IP, CBX2, WIF1, BOLA3, IQGAP2, MYORG, NSMCE4A, PABIR1, DHODH, PAIP1, DHRS13, R3HCC1, APRT, TONSL, ITPK1, SLC27A2, C15orf40, SNX10, KLF15, CA2, ECHDC2, RP9, APOL2, DHX30, WDR70, DMKN, SPEF2, PAH, SLC2A2, MINDY1, REX1BD, MAP3K15, ACTR3C, FAM171A2, PPA2, CHDH, NDUFAF4, ACOX2, SYN3, PLCB3, MTMR6
Column: 13578_2026_1639_MOESM3_ESM.xlsx-TableS3-Unnamed_0

Paper: PMC13813321
